Paper: PMC8973751
Source: Rummagene, which extracts columns of genes from supplementary tables. Genes are given as human symbols even where the study used another organism, and not in the table's order.

Column: 12920_2022_1216_MOESM3_ESM.xlsx-Additional_File_3-Target_Gene
Caption: importance of experimental validations to uncover the biological processes underlying the statistical GWAS associations [**3**]  Additional file 3 contains all the validated variants and their details. The file is formatted to include separate rows for unique PMID-variant-gene triples, therefore variants that regulate multiple genes and variants that have been validated in more than one publication have more than one row in the file
Genes (233): ABCA7, ABHD8, ACSL5, ADAMTS9, ADCY5, ADRB2, AKT1, ANGPTL3, ANK1, APOA5, APOE, ARAP1, ARHGAP42, ATF1, ATF7IP, ATG10, ATM, BACH1, BARX1, BCAR1, BDNF, BHLHE41, BIN1, BLK, BMP2, BMP4, BNC2, C2CD4B, CABLES2, CACNA1C, CAMK1D, CASR, CAV1, CCND1, CCNE1, CD33, CD40, CDC123, CDC42, CDC7, CDH13, CDH17, CDKN2A, CEACAM21, CEBPE, CHRNA3, CHRNB3, CHRNB4, CISD1, CLPTM1L, CLU, CRYAA, CYP27B1, DCBLD1, DCLRE1B, DDHD2, DDX6, DUSP4, EDN1, EFNA1, EIF3H, ELOVL2, EPB41L4A, EPHA7, EPHX2, ESR1, ETS1, F11, FADS2, FAM13A, FEN1, FGFR2, FLT1, FOXE1, FOXO3, FSHB, FURIN, FZD1, G6PC2, GALNT2, GCKR, GDF5, GJA5, GLT6D1, GOSR2, GPNMB, GREM1, GRK5, GSDMB, GUCY1A1, HAND1, HBP1, HDAC9, HHIP, HLA-DRB1, HMG20A, HNF1B, HOXC8, IFNL3, IGFBP5, IKZF1, IKZF3, IL10, IL18RAP, IL20RA, IL23R, IL27, IL2RA, IL32, IL33R, IL4, IRF5, IRF6, IRX3, IRX5, ITGAM, JAK2, JAZF1, KCNQ1, KLF4, KLF5, KLK3, KRT18, KRT8, LAMC1, LBH, LBX1, LDLR, LMO1, LMOD1, LRRC32, LY6K, MAP2K5, MAP3K1, MAPK3, MAPT, MC4R, MCF2L, MDM4, MERTK, MICA, MLPH, MMP7, MRPS30, MSMB, MTHFR, MTNR1B, MUC1, MUC5B, MX2, MYC, NCOA3, NFKB1, NKX2-3, NKX3-1, NPPA, NPTN, NR1H3, NRBP1, NT5C2, NTN1, NUDT11, ORMDL3, PAG1, PARK7, PARP1, PAX9, PHACTR1, PHLDB1, PIEZO1, PIP4K2A, PITX1, PITX2, PLIN4, PLPP3, PNPLA3, POU2AF3, PPARG, PPP1R3B, PRKCQ, PSRC1, PTBP2, PTK2B, RAD50, RET, RETN, RFX6, RUNX3, SCGB1A1, SEM1, SFMBT1, SHROOM3, SIX2, SIX3, SLC22A12, SLC25A13, SLC4A7, SMAD3, SMG7, SNCA, SORT1, SOST, SOX6, SOX9, SPINK1, SSBP3, SSBP4, STMN3, TAOK2, TCF21, TCF7L2, TERT, TGFB2, TMEM106B, TNFAIP3, TNFRSF19, TNFSF11, TNFSF15, TNIP1, TOX3, TRIB1, TRIM8, TYR, UBE2L3, USF3, VAMP8, VEGFA, VPS13C, WDFY4, WFS1, ZBTB40, ZFP90, ZPBP2
